Paper: PMC13619606
Gene lists read by software from the paper's tables and supplementary files (Rummagene). Names were converted to human gene symbols, whatever the organism studied; row order is not kept.

Column: 43856_2026_1726_MOESM2_ESM.pdf-161-Unnamed_0
Genes (5): C6 C9 C7 C12orf57 C5
